Paper: PMC8155440
Gene lists read by software from the paper's tables and supplementary files (Rummagene). Names were converted to human gene symbols, whatever the organism studied; row order is not kept.

Column: PJMS-37-805.nxml--Antigens
Caption: CD20 was observed in 59.4% cases. There were 5.3% of cases negative for CD10 (**Table-II**)  Antigen expression in B-ALL (n=855), T-ALL (n=209) and Non APL AML (n=261, excluding AML-not otherwise classified)CD 45TdTCD34CD117CD79aCD 19CD22CD20CD10CD3CD5CD4CD8CD7CD4/8 co-expressionCD4/8 double negativeCD4pos/CD8negCD8pos/CD4negMPO (Cyto/IHC/FC)CD13CD33CD15HLADRCD64CD36CD11CcyCD61GlyACD66CD58CD9
Genes (16): CD58, CD7, CD8A, CD5, ANPEP, CD4, ITGAX, KIT, CD33, CD22, CD36, FUT4, MME, CD34, CD9, FCGR1A
